Paper: PMC5689641
Gene lists read by software from the paper's tables and supplementary files (Rummagene). Names were converted to human gene symbols, whatever the organism studied; row order is not kept.

Column: oncotarget-08-85692-s003.xlsx-All_data-Blood
Caption: A list of 244 genes (predicted biomarkers) was identified for each tissue type (See **Supplementary File 2**)
Genes (140): ADGRL1, ADGRL2, ADGRL3, BORCS5, CARMIL1, CARMIL3, CTCFL, DNAAF11, DRC3, ENTREP2, LOC730098, LONRF2, LOXHD1, LOXL2, LOXL4, LPA, LPAR1, LPAR2, LPAR3, LPAR5, LPCAT3, LPCAT4, LPIN3, LPO, LPP, LRAT, LRCH3, LRCH4, LRFN1, LRFN2, LRFN4, LRFN5, LRGUK, LRIG1, LRIG2, LRIG3, LRIT1, LRP1, LRP1B, LRP2, LRP2BP, LRP4, LRP5, LRPAP1, LRRC1, LRRC10B, LRRC15, LRRC17, LRRC18, LRRC19, LRRC2, LRRC20, LRRC23, LRRC27, LRRC28, LRRC3, LRRC31, LRRC32, LRRC36, LRRC37A2, LRRC37A3, LRRC38, LRRC39, LRRC3B, LRRC41, LRRC43, LRRC46, LRRC49, LRRC4B, LRRC4C, LRRC52, LRRC55, LRRC59, LRRC63, LRRC66, LRRC69, LRRC7, LRRC71, LRRC72, LRRC73, LRRC74A, LRRC75B, LRRC8B, LRRC8C, LRRC8E, LRRCC1, LRRFIP2, LRRIQ1, LRRK1, LRRN2, LRTM2, LRTOMT, LSAMP, LSM11, LSM12, LSM14B, LSM3, LSM8, LSMEM1, LSMEM2, LSS, LTA, LTB, LTB4R2, LTBP2, LTBP4, LTBR, LTK, LTN1, LUC7L, LURAP1, LURAP1L, LUZP1, LUZP2, LUZP4, LY6D, LY6G5B, LY6G6C, LY6G6D, LY6G6F, LY6H, LY6K, LY9, LYG1, LYG2, LYNX1, LYPD1, LYPD3, LYPD4, LYPD5, LYPD6, LYPD6B, LYPD8, LYPLA2, PLPPR1, PLPPR2, PLPPR4, PLPPR5, PRRC2B, ZNF546

Column: oncotarget-08-85692-s003.xlsx-All_data-Breast
Caption: A list of 244 genes (predicted biomarkers) was identified for each tissue type (See **Supplementary File 2**)
Genes (217): ALDOB, ALG5, ALKBH1, ALOX15, ALOXE3, ALX3, ALX4, AMBRA1, AMIGO3, ANGPT4, ANKRD28, ANKRD34C, AUTS2, AVIL, AVL9, BORCS8, CCDC177, CCDC33, CCDC7, CCDC81, CCDC90B, CCL16, CCL17, CCNC, CCNL1, CCR8, CCT4, CD101, CD163, CD244, CD300C, CD80, CDC42, CDCA3, CDH17, CDH20, CDH22, CDH8, CDHR2, CDK13, CDK3, DBR1, DCAF13, DCAKD, DCK, DCP2, DCT, DCTN1, DCUN1D1, DDA1, DDAH1, DDI2, DDX10, DEFB126, DENND4A, DENND5B, DENND6B, DEPTOR, DEXI, DGKE, DGKG, DIP2A, DISC1, DLGAP2, DLGAP4, DNAAF2, DNAH2, DNAH6, DNAH9, DNAJB4, DNAJC10, DNAJC13, DNAJC2, DNAJC24, DNMBP, DNMT3L, DOCK1, DONSON, DPF3, DPP6, MBTD1, MCF2L, MCHR1, MCTS1, MDM2, MDM4, MDN1, MEAF6, MED17, MEGF8, METTL16, METTL2A, METTL2B, METTL5, METTL9, MFSD12, MFSD6, MGST3, MILR1, MKNK1, MLF2, MLLT1, MLYCD, MMP2, MMP28, MNT, MOB3B, MOB4, MOG, MORF4L2, MORN1, MOS, MPC1, MPRIP, MROH7, MRPL13, MRPL34, MRPL39, MRPL44, MRPS15, MRPS18C, MRPS27, MRPS7, MRTFA, MRTFB, MS4A4A, MSRA, MYCT1, MYEF2, MYH11, MYL12A, MYL2, MYL4, MYLK, MYNN, MYO10, MYO16, MYO1D, MYO9A, MYOM1, MYOM2, N4BP2L2, NAA11, NAA16, NAA50, NABP1, NABP2, NACA2, NACAD, NADK, NAGA, NAP1L4, NAPG, NAV2, NBAS, NBEAL1, NBPF1, NBPF12, NBPF20, NBPF8, NBR1, NCALD, RNASE3, RNASEH2B, RNASEL, RNASET2, RNF103, RNF187, RNF19A, RNF19B, RNF34, RNF41, RNLS, ROCK1, STRA6, STX8, STXBP3, STXBP5L, SUCLG1, SUMO2, SUMO3, SUMO4, SUN1, SUV39H2, SUZ12, SV2B, SV2C, SYF2, SYN3, SYNE1, TMT1A, TRIM66, TRIM8, TRMT2B, TRMT44, TRPC4, TRPM3, TRPM6, TRPM8, TSC22D1, TSPYL1, TSTD2, TTC23, TTC28, TTLL5, TUBGCP5, TUFM, TULP2, TWSG1, TXLNG, TXNL1, TXNL4B, TXNRD1, TYR, TYROBP, U2AF1, WHRN

Column: oncotarget-08-85692-s003.xlsx-All_data-Colon
Caption: A list of 244 genes (predicted biomarkers) was identified for each tissue type (See **Supplementary File 2**)
Genes (219): A1CF, ACSF2, ADAMTS12, ADCY6, ADCY9, ADH1A, AFTPH, AMN, AMT, ANKFY1, ANKRD24, AP3S2, ARK2N, ARPIN-AP3S2, ASAP1, ASB8, ATMIN, AUH, AVIL, BCAT1, BEST4, BST2, C2orf72, CAPRIN1, CBX4, CCL3L3, CCN1, CCN2, CCZ1B, CD2AP, CDC50B, CDHR2, CEBPB, CES2, CES3, CHKA, CNNM4, COX5A, COX6A1, CPM, CRACD, CRIPTO, CRIPTO3, CROT, CXCL1, CYP3A7, DNAI4, DPF3, DPP7, E2F2, EDN2, EIF2S1, EIF4EBP2, EIF5A2, ENC1, ENOPH1, EPB41L4B, EPHX2, FAAH, FAM162A, FAM236A, FAM47E, FAM47E-STBD1, FAM8A1, FAS, FNIP2, FNTB, FOS, FYTTD1, GAB1, GAL, GALNT12, GCNT2, GDF2, GDPD2, GEM, GHITM, GLRA1, GNA11, GNL1, GOLGA6L6, GOLPH3L, GPD1L, GPR15LG, GRAMD4, GSTZ1, HHLA2, HMGCL, HMGCS2, IDH3A, IER3, IL10RB, IL13, IL4, INPP5J, ISG15, JOSD1, KBTBD11, KCNG2, KCNJ2, KCNJ4, KDM4A, KIAA0513, KIF13B, LARGE1, LECT2, LGALS4, LGI4, LIMA1, MAG, MALL, MAP3K8, MARCHF3, MEP1B, METTL17, MGLL, MGP, MPC1, MTPAP, MUSK, NAAA, NAT2, NDUFA10, NFE2L1, NHERF4, NKX6-1, NTRK3, NVL, OR10H1, OR7C1, OXCT2, P2RX4, PADI2, PANK3, PAOX, PAPSS2, PDCD6IP, PDE6A, PDE8A, PDP1, PEX11A, PFKFB2, PFKFB3, PGAP4, PLAAT3, PLCD1, PLCE1, PLCL2, PLD1, PMM1, PPARD, PPIP5K2, PPT1, PRRG1, PTPRF, PXMP2, RAVER2, RBM47, RDH5, RETSAT, REXO1, RGS1, RNF138, RNPS1, RPL39, RPS6KA6, SAYSD1, SCIN, SLC20A2, SLC22A4, SLC23A3, SLC30A10, SLC44A1, SLC9A2, SMPDL3A, SNRPA1, SNRPE, SNX24, SORCS1, SPINK2, SSC5D, STAP2, SUCLG2, SULT1A1, SULT1B1, SUN2, SYNE3, TAL1, TBKBP1, TDP2, TGFA, TMEM238L, TMEM72, TMT1A, TNFSF10, TP53INP2, TRANK1, TRIM10, TRPM6, TSPAN7, UGT1A1, UGT1A10, UGT1A3, UGT1A4, UGT1A5, UGT1A6, UGT1A8, UGT1A9, VDR, VPS4B, WDR43, WDR47, WDR55, WNT5A, ZIC3, ZNF132, ZNF275, ZNF426, ZNF595

Column: oncotarget-08-85692-s003.xlsx-All_data-Gastric
Caption: A list of 244 genes (predicted biomarkers) was identified for each tissue type (See **Supplementary File 2**)
Genes (212): ACKR5, ADGRA1, ADGRF1, ADGRF3, ADGRF4, ADGRG4, CMKLR2, GLUD1, GM2A, GMCL1, GMEB1, GMEB2, GML, GMNC, GMPS, GNA11, GNA12, GNA13, GNA14, GNA15, GNAQ, GNAT1, GNAT2, GNAT3, GNB1L, GNB2, GNB3, GNB4, GNG10, GNG3, GNG4, GNG8, GNGT1, GNL1, GNL3L, GNPAT, GNPTAB, GNRH2, GNRHR, GNS, GOLGA3, GOLGA6A, GOLGA6B, GOLGA6C, GOLGA6D, GOLGA6L1, GOLGA6L22, GOLGA6L6, GOLGA8F, GOLGA8G, GOLPH3, GOLT1B, GOPC, GORASP1, GORASP2, GOSR1, GOSR2, GOT1L1, GP1BB, GP5, GP6, GPATCH11, GPATCH2, GPATCH2L, GPATCH4, GPBP1, GPC1, GPC2, GPC5, GPCPD1, GPHB5, GPIHBP1, GPKOW, GPLD1, GPM6A, GPN1, GPN3, GPR107, GPR132, GPR135, GPR137C, GPR143, GPR15, GPR150, GPR156, GPR161, GPR17, GPR173, GPR174, GPR176, GPR180, GPR19, GRM1, GRM2, GRM3, GRM5, GRM6, GRM8, GRPEL1, GRPEL2, GSC2, GSG1, GSG1L, GSK3B, GSPT1, GSTCD, GSTO1, GSTT4, GSX1, GTF2IRD1, GTF2IRD2B, GTF3C1, GTF3C2, PDCD5, PDCD7, PDCL2, PDE10A, PDHA2, PDHX, PDIA6, PDLIM2, PDP2, PDPK1, PDPN, PDRG1, PDS5A, PDS5B, PDSS2, PDX1, PDXK, PDYN, PDZD11, PDZD9, PEAK1, PEBP1, PHF20L1, PHF21A, PHF21B, PHF3, PHF6, PHF7, PHF8, PHIP, PHKG2, PHLDB1, PHLDB2, PHLDB3, PHOSPHO2, PHOSPHO2-KLHL23, PHOX2A, PHOX2B, PHRF1, PHTF1, PHTF2, PHYHIPL, PI4K2A, PI4KA, PIANP, PIAS2, PIAS4, PICALM, PIEZO1, PIEZO2, PIF1, PIGB, PIGC, PIGG, PIGK, PIGM, PIGO, PIGX, PIGY, PIH1D2, PIK3C3, PIK3CA, PIK3R3, PIK3R4, PIKFYVE, PIN1, PINLYP, PIP4K2B, PIPOX, PITHD1, PITPNA, PITPNB, PITPNM2, PITRM1, PITX2, PIWIL1, PKD1L1, PKD1L2, PKD2L2, PKDREJ, PKHD1, PKLR, PKMYT1, PKN2, PKNOX1, PKP4, PLA2G15, PLA2G2E, PLA2G2F, PLA2G3, PLA2R1, PLAC1, PLAC8L1, PLAGL2, PLB1, PLBD2, PLCB1, TMEM225B, ZZZ3

Column: oncotarget-08-85692-s003.xlsx-All_data-HeadAndNeck
Caption: A list of 244 genes (predicted biomarkers) was identified for each tissue type (See **Supplementary File 2**)
Genes (228): CEP43, ERVMER34-1, ESM1, ESRRB, ETS1, ETV2, ETV3, EVC, EWSR1, EXD3, EXO1, EXO5, EXOC2, EXOC6B, EXOG, EXOSC1, EXOSC10, EXOSC2, EXOSC9, EXTL1, EXTL3, EYA3, EZH2, F11, F12, F2R, F2RL2, F2RL3, F5, FABP1, FABP6, FADS1, FAH, FAHD2B, FAM114A2, FAM120A, FAM120C, FAM124B, FAM131A, FAM149A, FBN2, FBXL14, FBXL4, FBXL8, FBXO11, FBXO17, FBXO22, FBXO24, FBXO28, FBXO3, FCER2, FCGR1A, FCGR2A, FCGR2C, FCHSD2, FCN1, FDXR, FEN1, FETUB, FEZF2, FGD2, FGD6, FGF14, FGF18, FGF20, FGF6, FGF8, FGFR4, FGG, FHL5, FKBP10, FKBP14, FKBP3, FKBPL, FLCN, FLT1, FLT4, FN3K, FNDC3A, FNDC3B, FOCAD, FOXD2, FOXE1, FOXJ3, FOXK2, FOXM1, FOXN2, FPR2, FRMD8, FRS2, FRYL, FSTL3, FUBP1, FUS, FUT1, FZD1, FZD5, FZD8, FZR1, G3BP1, G3BP2, G6PC1, GABPA, GABPB1, GABRB3, GABRG2, GAD1, GADD45GIP1, GAGE2B, GAGE2E, GAGE8, GAL, GALK1, GALNS, GALR2, GAN, GAP43, GART, GATA4, GATA6, GATAD2A, GBX2, GCC2, OTULINL, SERPINA7, SERPINB9, SERPINE1, SETD4, SETDB1, SF1, SF3B3, SFI1, SFMBT1, SFT2D3, SFTPD, SGK2, SGPL1, SGSH, SH2D1A, SH2D3A, SH2D3C, SH3BP2, SH3TC1, SHH, SHMT1, SHOX2, SHPK, SIAH1, SIGLEC1, SIK2, SIK3, SIKE1, SIPA1L1, SIPA1L3, SIRT4, SIRT5, SIRT6, SIX6, SKA1, SKAP2, SKIC2, SKIL, SKP2, SLA, SLAMF1, SLAMF8, SLC10A3, SLC11A2, SLC12A1, SLC13A1, SLC15A1, SLC16A1, SLC17A2, SLC17A6, SLC18A2, SLC19A1, SLC1A4, SLC1A6, SLC22A1, SLC22A4, SLC22A5, SLC22A6, SLC22A7, SLC23A2, SLC23A3, SLC24A1, SLC25A13, SLC25A14, SLC25A15, SLC25A17, SLC25A24, SLC25A28, SLC25A30, SLC26A1, SLC29A2, SLC2A1, SLC2A11, SLC2A4RG, SLC2A5, SLC2A6, SLC30A10, SLC5A12, SLC6A13, SLC6A2, SLC6A4, SLC6A6, SLC6A9, SLC7A1, SLC7A10, SLC7A11, SLC7A2, SLC7A5, SLC7A6, SLCO1B3, SLCO3A1, SLCO4C1, SLFN12, SLIT1, SMAD2, SMAD6, SMARCB1, SMC1A, SMC6, SMG6, SMIM2, SMIM8, SMN1, ZZZ3

Column: oncotarget-08-85692-s003.xlsx-All_data-Lung
Caption: A list of 244 genes (predicted biomarkers) was identified for each tissue type (See **Supplementary File 2**)
Genes (197): ACAP2, ACSM2A, ADCYAP1R1, ADRB3, ANAPC13, APOL2, ARG2, ARID4B, ARL17A, ARL17B, ASB12, ASCL3, ASMT, ATF7, ATG2A, BABAM2, BMP15, BOLA2, BPI, BPNT2, BRME1, BRS3, C1orf105, C3orf18, CA14, CABP5, CACNA1F, CACNA1H, CAMKV, CDH10, CDH9, CDK13, CEACAM4, CEP290, CHP1, CHRNA2, CHST5, CLCC1, CNOT3, CNOT4, CNR2, CNTN2, COX6A1, COX6A2, CREBZF, CRISP1, CRTC1, CRYGB, CRYGD, CTXND1, DEFA6, DNAJC8, DPP6, EIF5B, EWSR1, EXOG, EYA3, FAAP24, FOXE3, FPGT-TNNI3K, FSCN2, FSCN3, G3BP1, G6PC1, GALR2, GATA1, GBX1, GC, GDF9, GH1, GH2, GHSR, GLRA3, GPR12, GPR32, GPSM2, GPX5, GRIN2B, GRIP2, HTR4, HUS1, IL10, IL17A, ILRUN, ING4, INHBC, KRABD4, KRT3, KRT38, LATS1, LCOR, LGALS13, LRRC2, LRRC37A, LRRC37A2, LRRC37A3, LUC7L, MAN1A2, MC2R, MC4R, MCL1, MDN1, MEFV, MOBP, MOG, MOGAT2, MORC1, MRPL41, MRPL52, MRPS18C, MS4A5, MSTN, MTERF1, MTMR14, MTMR8, MUC8, MYH6, MYH7, MYOC, MYOD1, MYT1L, NAT2, NCBP1, NMUR1, NOS1, NOX3, NPBWR2, NPIPA5, NPIPB11, NPIPB3, NPIPB4, NPIPB5, NPIPB8, NRBP1, NRDE2, NRL, NUMA1, NUP50, PPP1R17, PPP1R3A, PRAMEF11, PRDM2, PRG3, PRICKLE3, PRIM2, PTCRA, PTMS, PTPN2, RAB6A, RAB7A, RAD52, RBFOX1, RBM26, RBMXL2, REG1B, REN, RNF167, RNF17, SPATA1, SPDYE2, SPICE1, SPN, SPO11, SPRING1, SRP19, SRRM2, SSTR5, SYF2, TAAR2, TAF10, TAF13, TAF9B, TAPBP, TAS2R1, TAS2R16, THADA, THRAP3, TNMD, TNN, TNP2, TOMM22, TPM4, TPSG1, TRIM58, TRMT44, VCY1B, VPS13B, WRNIP1, ZIC3, ZIM2, ZNF205, ZNF407, ZNF460, ZNF480, ZNF484, ZNF518A, ZNF528

Column: oncotarget-08-85692-s003.xlsx-All_data-Prostate
Caption: A list of 244 genes (predicted biomarkers) was identified for each tissue type (See **Supplementary File 2**)
Genes (222): ABCA2, ABCG2, ACSBG1, ADD3, AJUBA, AKR1B1, AMACR, ANXA2, AOC1, ARHGAP32, ARL4C, ATAD3B, ATP8B4, AVPI1, BCL11A, BCL2, C2orf72, CACHD1, CAPG, CAV1, CAV2, CCDC24, CCDC97, CD177, CD40, CHGB, CHP2, COL17A1, COL4A6, COL7A1, COX7B, CPA6, CRYAB, CSTA, CTNND2, CTSB, CYP3A5, CYP4B1, DEFB1, DHRS11, DIAPH1, DLK2, DOHH, DPYS, DRC11, DSC3, DSTN, DUOX1, EEF1A2, ELF4, ENTPD5, EPS8L2, ETS2, EVA1C, EXPH5, FAM107A, FAM236A, FBP1, FBXO17, FGFR2, FHL2, FLRT3, FRMD6, GABRE, GATA3, GDPD1, GNAI2, GPD1L, GPR87, GPRASP1, GPRC5B, GPX2, GRAMD1A, GSTM2, GSTM5, GSTP1, GTF3C1, HACD1, HDAC11, HK1, HNRNPF, HOOK1, HOXD10, HOXD11, HPCAL1, HPN, HSD17B10, HSPA4L, HSPB1, HSPB6, ID1, ID4, INAVA, INKA2, INSYN1, ITGB4, ITGB6, JAG2, JAK1, JUP, KALRN, KLF8, KRT15, KRT17, KRT222, KRT23, KRT5, LAMB3, LARP1B, LENG8, LGALS3, LGALS3BP, LGR6, LPAR6, LSAMP, LURAP1, MAML2, MBD3, MCC, MEIS2, MPST, MR1, MRPL28, MS4A8, MSANTD1, MSRB1, MTG1, MYOF, NASP, NAV2, NDUFA7, NID1, NKX3-1, NPEPL1, NR3C1, NSG1, NSMF, NTF4, NTN4, NUAK1, OBP2A, PARM1, PAWR, PCP4L1, PDK3, PDK4, PDLIM1, PDPN, PERP, PFKL, PGD, PHETA1, PLP2, POLR2I, PPARGC1A, PPP1R3C, PPP1R9A, PPP3CA, PRKD3, PRRC2C, PRRG4, PTPN14, PYCR1, RAB17, RAB3D, RBPMS, REPIN1, REPS2, RGS10, ROR2, S100A2, SACK1B, SACK1H, SCARB1, SDC1, SEPTIN1, SERPINB5, SFMBT2, SIM2, SKIC2, SKIDA1, SLC12A8, SLC14A1, SLC2A5, SMARCD3, SMIM22, SMYD4, SNAI2, SOD3, SOX7, SRM, ST6GALNAC2, STEAP3, TARBP2, TBC1D9B, TCF7L1, TFCP2L1, TLE2, TMEM14C, TNS4, TP63, TRAF3IP2, TRAF7, TRIM29, TRIM36, TRUB2, TSC22D3, TTC36, TUBA4A, TXN, UBE2D4, UPK1A, USP11, VSNL1, VWA5A, WASF3, WFDC2, YPEL1, ZMYND19, ZNF121, ZNF394, ZNF511

Column: oncotarget-08-85692-s003.xlsx-All_data-Thyroid
Caption: A list of 244 genes (predicted biomarkers) was identified for each tissue type (See **Supplementary File 2**)
Genes (227): ABCC3, ABR, ACTN1, ADAMTS14, ADH1B, AKR1C1, AKR1C2, AMIGO2, ANK2, AOX1, ART4, ATIC, AVEN, BBLN, BCL2, BICD1, BID, BMP1, C1orf216, CBL, CCL21, CD63, CDC42EP3, CDH16, CDH3, CDH6, CDKN2B, CFAP43, CFI, CHD1L, CHPF2, CITED1, CITED2, CLCNKA, CLCNKB, CLDN1, CLIP3, CMTM3, CNTN5, COL11A1, COL13A1, COL4A1, COMP, CRABP1, CSGALNACT1, CTTN, CTXN1, CUX2, CXCL16, CYSLTR2, DDX52, DGKH, DHX32, DOCK9, DPP4, DPT, DTX4, DUSP4, DYSF, ECM1, EDIL3, EDNRA, ELFN1, ELOVL6, EMILIN2, ENC1, ENTPD1, EPHB3, EPS8, ERO1B, ETNPPL, ETV4, EVA1A, F10, F2R, FAM47E-STBD1, FHOD1, FJX1, FN1, FRMD3, GALE, GALNT7, GDF10, GFUS, GGCT, GNA15, GNPTAB, GPC3, GPM6A, GPR161, GPX1, GRHL3, GUCY1B1, HGD, HIP1, HS6ST3, ICAM5, ID4, IER5L, IFTAP, IGF2BP2, IGFBPL1, IL1RAP, INAVA, INF2, IPCEF1, ISYNA1, ITGA2, ITGA3, KCNJ2, KCTD16, KDELR3, KHDRBS1, KLHDC8A, KNOP1, LAMB3, LASP1, LGALS1, LIPH, LMOD1, LPAR1, LRP4, LRRN4CL, MATN2, MBOAT7, MCAM, MCM4, MDK, MEMO1, MFAP2, MFGE8, MGAT4B, MRC2, MSN, MVP, NFE2L3, NGEF, NICOL1, NOX4, NPC2, NPLOC4, NRCAM, NRP2, NTM, OCA2, PAM, PAPSS1, PBX4, PCSK1N, PDE9A, PDLIM4, PFKFB2, PID1, PLAU, PLEKHG2, PLK2, PLP2, PLXDC1, PLXNC1, PPARGC1A, PSD3, QPCT, RASAL2, RELN, RHOBTB3, RNF24, ROR1, RPS6KA6, RUNX2, RYR1, S100A11, SAMD4A, SCG5, SCN1B, SEMA3F, SEMA4C, SERTM1, SH3GL1, SHROOM4, SIGLEC15, SIPA1L2, SLC12A2, SLC2A13, SLC35F2, SLC4A4, SMCO3, SMIM3, SNTG2, SOD3, SOX4, SPATS2, SPOCK1, SPRY4, SPX, STING1, STMN2, STRA6, STXBP5L, SYNE1, TAFA5, TAX1BP3, TBC1D2, TBX22, TFCP2L1, TFF2, TFF3, TGFBR1, TIMP1, TMEM171, TMEM41A, TMPRSS4, TMSB10, TNFSF15, TNIK, TPO, TRIM36, TSC22D1, TUSC3, UBE2A, ULBP2, UNC5B, VASP, WDR72, WFS1, WWOX, ZMYND8, ZNF536

Column: oncotarget-08-85692-s003.xlsx-All_data-Tongue
Caption: A list of 244 genes (predicted biomarkers) was identified for each tissue type (See **Supplementary File 2**)
Genes (227): ABCA8, ABI3BP, ACTN1, ADAM17, ADCYAP1R1, ADGRE2, AMPD1, AMPD3, ANO1, AP2B1, APBB1, APOL1, APP, ASAP1, ATAD2, ATG101, ATG13, ATP6V0B, BEX3, BSDC1, BST2, CALU, CCL14, CCL23, CCL3, CCL3L1, CCL3L3, CD1C, CDC45, CDC50A, CDKN1A, CEP70, CHD4, CHRDL1, CHRNA3, CHST2, CKAP4, CKS1B, COL1A1, COL4A1, COL4A6, COMMD4, COPA, CSNK1E, CTH, CTNNA3, CTSL, CXCL1, CXCL8, CYB5R1, CYP2C9, DDIT4, DDX60, DEFB107A, DEFB107B, DIAPH2, DLGAP2, DNMT3B, ECT2, ENAH, EPCAM, ESYT1, F10, FADS3, FBXO5, FCGR3B, FNDC3B, FOSL1, FOXM1, FST, FZD2, GABPB1, GALNT2, GALNT6, GNAT3, GNS, GOLT1B, GPX4, GSTM5, HMG20B, HOMER3, HSD17B6, IDNK, IFI35, IFI44, IFIT3, IGF2BP2, IL10RB, IL1B, INHBA, IRS1, ISG15, ITGA6, ITPRID2, JUP, KHDC1L, KIF14, KIF3B, KLF10, KLF15, KRT17, KRT75, LAMC2, LDOC1, LGALS1, LGALS3BP, LHFPL2, LIMA1, LMOD1, LRP12, LSM6, LTA, MAGEA1, MAP7D1, MAPKAPK5, MET, MLEC, MLF1, MMP1, MMP10, MMP12, MMP3, MRGBP, MTFR1, MX2, MYO1B, NCF2, NEIL1, NFATC4, NFIL3, NIP7, NR0B1, NTRK3, NUCLEOLIN, NXN, OAS2, OAS3, ORC5, PADI1, PAGE4, PDIA6, PDP1, PDPN, PHF23, PI15, PLA2G5, PLAUR, PLEKHA1, PLEKHA6, PLSCR1, POLR2D, PRELP, PRNP, PSMA7, PTGS2, PTHLH, PUF60, RAB31, RAB32, RBP1, RGN, RIGI, RIPK2, RPA3, RPN2, RRAS2, RSAD2, RSRC1, RUNDC3A, SCARA3, SCN7A, SCRN1, SDC4, SEC24D, SEMA3C, SERPINE1, SH2D3A, SKA1, SKIL, SLC12A2, SLC27A6, SLC28A3, SLC2A1, SLC31A2, SLC39A6, SLC6A4, SLC9D1, SLITRK5, SMC2, SMS, SNAPC1, SNED1, SNX6, SOD2, SORBS2, SPATS2, SPTSSA, SRPK2, SSR3, SSTR1, STAT2, STRADB, TCEAL2, TCEAL9, TCN1, TES, TGFA, TGIF1, TIMM17A, TK1, TLR2, TNFAIP6, TNFRSF12A, TNS4, TNXB, TPBG, TPX2, TREM1, TUBA3C, TUBA3D, TXNDC9, UBE2C, VMP1, XAF1, YIF1A, ZNF248, ZNF862

Column: oncotarget-08-85692-s003.xlsx-All_data-Multi-tissue_Biclass_Model
Caption: A list of 244 genes (predicted biomarkers) was identified for each tissue type (See **Supplementary File 2**)
Genes (214): AAK1, ADGRL2, AFF1, AKAP3, ALDH1A3, AMELX, ANKMY1, AP1S1, AP4E1, ARHGAP29, ARID5B, ASPHD1, ATAD2, ATP2B3, ATP5F1E, ATP5PB, AURKA, BLTP3B, BMPR1A, BRCA2, BRF1, BRS3, C2, C5AR2, CABP2, CACNA1E, CBLC, CBY1, CCNA2, CCNE2, CDC14A, CDC6, CDK13, CDKN2B, CEP55, CHEK1, CLEC3B, CNOT4, COL13A1, COL5A2, COLEC10, CRISP1, CST1, DHODH, DICER1, DOCK1, DONSON, DUX5, DYNC1H1, ECT2, ENTREP1, EXOG, EXOSC1, EYA3, EZH2, FAHD2B, FANCI, FBXO42, FIRRM, FRK, FSTL1, GAD2, GPATCH2L, GPM6A, GPR68, GREM1, GRIK4, GRIN2A, GTF2A1, GTF2F2, H1-1, H3-4, HBP1, HEATR3, HECTD4, HERC1, HERC4, HOXB9, HOXD12, HSD17B12, HSD17B6, ID4, IGF2BP3, IKZF2, IPO8, ITIH5, KANSL3, KAT8, KCNA1, KIF14, KIF23, KNL1, KNTC1, KRT33A, LATS1, LCOR, LMO3, LMOD1, MAD2L1, MAP3K2, MATN2, MCM3AP, MCM4, MDM4, MDN1, MED14, MGAT4C, MMP1, MMP10, MRGBP, MRPL20, MRPS18C, MRTFA, MSRB2, MTMR7, MTRF1L, MXRA7, MYH7B, MYO6, MYT1L, NCAPG, NCAPH2, NDC80, NDUFA10, NDUFAF5, NEK2, NF1, NKX2-5, NR2C2, OTUD7B, PALS1, PDE12, PELP1, PIGG, PKD2L2, PLPP3, PMS1, POLH, POLR2J2, PPARD, PPP3CC, PPP4R3B, PRCP, PTBP3, PTGDR2, PTH, PTPN2, RABEP1, RACGAP1, RALGPS2, RANBP1, RAPSN, RARS2, RBMXL2, RHO, RIF1, RNF187, RNF2, RREB1, SASH1, SBNO1, SCN4A, SFTPC, SLC16A8, SLC24A1, SLC25A3, SLC35F6, SLC39A9, SMARCA2, SMC4, SNRNP35, SORBS2, SOX1, SP1, SP2, SPATA1, SPN, SPX, SRPX, SRRT, ST18, TAF10, TBC1D22B, TBX1, TCEAL2, TCF21, THADA, TLE4, TMEM134, TOP2A, TOP3A, TRDN, TRIM58, TRMT44, TRO, TXNL1, UBE2C, UBE3C, UBE4B, USP22, USP49, WRNIP1, ZBTB25, ZBTB33, ZC3H14, ZC3H7B, ZFX, ZNF135, ZNF362, ZNF79, ZNF81, ZSWIM8, ZWILCH, ZXDB

Column: oncotarget-08-85692-s003.xlsx-All_data-Multi-tissue_Multiclass_Model
Caption: A list of 244 genes (predicted biomarkers) was identified for each tissue type (See **Supplementary File 2**)
Genes (174): ABCB11, ABCG4, ACSM2A, ACSM2B, AGBL3, ANKMY1, ANKRD34C, ANKS1B, AQP4, ARHGEF12, ARID5B, ARPP21, ASB12, ATP2B2, ATP2B3, ATP8B3, AVPR2, BAGE, BAZ2A, BLTP1, BRF1, BRS3, CACNA1E, CARTPT, CCDC62, CD5L, CDH8, CETN1, CHRNA10, CHRNA4, CNOT4, COL19A1, CRISP1, CRNN, CRYGB, CRYGD, CRYGN, CSH2, CSHL1, CYP19A1, CYP1A2, DNAH6, DNTT, DRC2, DSCAM, DYNC1H1, DYRK1A, EFCAB6, ELOA2, ENDOU, EPO, ESR2, FCN2, FGF22, FGF4, FSTL4, GAD2, GAGE1, GAGE12C, GAGE12D, GAGE12E, GAGE12H, GAGE12J, GAGE13, GAGE2A, GAGE2C, GAGE2D, GHSR, GLP1R, GRIN2B, GYPB, HECTD4, HS1BP3, IFNA1, IFNA13, IL4, IQSEC3, ITGA2B, KCNA1, KCNA4, KCNH4, KDM8, KLHL1, KLK3, KRTAP4-7, KXD1, LAMB4, LATS1, LELP1, MC2R, MGAT4C, MPO, MRTFA, MRTFB, MTMR7, MTSS2, MYH7B, MYH8, MYL2, MYLK3, N4BP3, NDUFA10, NEUROD1, NEUROG1, NF1, NPAS3, NPIPB8, NR2E3, OPN1LW, OPN1MW, OPN1MW2, OPRL1, OR1D2, OR2F1, OR2H1, PABPC1L2A, PABPC1L2B, PAX2, PAX8, PCDH11X, PCDH11Y, PKD2L2, POLR2A, PRKN, RAB7A, RAD21L1, RALYL, RBFOX1, RGS12, RHO, RNF130, ROS1, RPLP1, RPLP2, RRP12, RS1, RUFY2, SCGB1D1, SCN2B, SERPINB13, SFTPB, SFTPC, SIM1, SLC17A1, SLC22A7, SLC25A31, SLC38A10, SLC6A2, SP2, SPAG11A, SPAG11B, SPATA1, SPG11, TBX5, TCP10L, TECTA, THADA, TMEM212, TP53AIP1, TRMT44, TRPM1, TRPM3, TSHR, TSPY1, TYR, USP32, USP49, USP6, ZFHX2, ZNF407, ZNF460, ZNF484, ZNF551, ZNF740

Column: oncotarget-08-85692-s003.xlsx-All_data-Normal-only_Model
Caption: A list of 244 genes (predicted biomarkers) was identified for each tissue type (See **Supplementary File 2**)
Genes (183): ADGRL4, DSC3, DSCAM, DSE, DSG1, DSG2, DUSP8, DVL3, DYNC1H1, DYNC1I1, DYNC1I2, DYNC2H1, DYNLRB1, DYRK1A, DYRK1B, DYRK3, DYSF, DZANK1, DZIP1, EBF2, ECE2, ECEL1, ECHDC2, EIF2AK3, EIF2B5, EIF2S3, EIF3L, EIF4A2, EIF4ENIF1, ELANE, ELAVL2, ELAVL3, ELAVL4, ELF3, ELF4, ELF5, ELK1, ELL, ELL3, ELOVL2, ELSPBP1, EMC1, EMC6, EMC7, EML1, EML2, EMP1, EMP2, EMX1, EMX2, EN1, EN2, ENAH, ENDOU, ENOSF1, ENOX1, ENPEP, ENPP1, ENTPD1, ENTPD3, ENTPD4, ENTPD6, ENTPD7, EPAS1, EPB41, EPB41L1, EPB41L4A, EPB41L4B, EPB41L5, EPHA1, EPHA2, EPHA3, EPHA4, EPHA5, EPHA7, EPHB3, EPN3, EPPIN, EPPIN-WFDC6, EPPK1, EPRS1, EPS8L2, EPS8L3, EPYC, ERBB2, ERBB3, ERBIN, FCGR3B, NBPF1, PIP, PIP4K2B, PIP4K2C, PITPNC1, PITPNM3, PLA2G2A, PLA2G2D, PLA2G4B, PLA2G4C, PLA2G5, PLA2R1, PLAC1, PLAC8, PLAT, PLBD1, PLCE1, PLCH1, PLCL1, PLEK, PLEKHA1, PLEKHA2, PLEKHA5, PLEKHA6, PLEKHB1, PLEKHG3, PLEKHG6, PLEKHH3, PLEKHS1, PLG, PLIN1, SLC30A10, SLC30A3, SLC34A1, SLC34A2, SLC35C1, SLC35F6, SLC35G2, SLC38A1, SLC38A10, SLC38A4, SLC38A7, SLC39A1, SLC39A14, SLC39A2, SLC39A6, SLC3A1, SLC43A3, SLC44A1, SLC44A4, SLC45A2, SLC4A10, SLC4A4, SLC4A5, SLC5A1, SLC5A12, SLC5A4, SLC5A6, SLC5A7, SLC6A1, SLC6A11, SLC6A12, SLC6A13, SLC6A14, SLC6A15, SLC6A16, SLC6A2, SLC6A20, SLC6A4, SLC6A5, SLC7A10, SLC7A11, SLC7A2, SLC7A4, SLC7A8, SLC7A9, SLC8A2, SLC8B1, SLC9A1, SLC9A5, SLCO1A2, SLCO1B1, SLCO1B3, SLCO1C1, SLCO2A1, SLCO2B1, SLIT1, SLIT2, SLIT3, SLITRK3, SLN, SMAD3, SMAD5, SMAD9, SMARCA1

Column: oncotarget-08-85692-s004.xlsx-List_of_common_biomarkers-Gene_Name
Caption: the number of characterized and uncharacterized genes for each tissue type is given in **Supplementary File 3**
Genes (119): ACTN1, ADCYAP1R1, ASAP1, AVIL, BCL2, BST2, C2orf72, CCL3L3, CDHR2, CDK13, COL4A1, COL4A6, COX6A1, CXCL1, DLGAP2, DPF3, DPP6, ECT2, ENC1, EWSR1, EXOG, EYA3, F10, F2R, FAM236A, FAM47E-STBD1, FBXO17, FNDC3B, FOXM1, G3BP1, G6PC1, GABPB1, GAL, GALR2, GNA11, GNA15, GNAT3, GNL1, GNPTAB, GNS, GOLGA6L6, GOLT1B, GPD1L, GPM6A, GPR161, GSTM5, GTF3C1, HSD17B6, ID4, IGF2BP2, IL10RB, INAVA, ISG15, JUP, KCNJ2, KIF14, KRT17, LAMB3, LGALS1, LGALS3BP, LIMA1, LMOD1, LPAR1, LRP4, LRRC2, LRRC37A2, LRRC37A3, LSAMP, LTA, LUC7L, LURAP1, MDN1, MMP1, MMP10, MOG, MPC1, MRGBP, MRPS18C, NAT2, NAV2, NTRK3, PDIA6, PDP1, PDPN, PFKFB2, PLP2, PPARGC1A, RPS6KA6, SERPINE1, SH2D3A, SKA1, SKIC2, SKIL, SLC12A2, SLC22A4, SLC23A3, SLC2A1, SLC2A5, SLC30A10, SLC6A4, SOD3, SORBS2, SPATS2, STRA6, STXBP5L, SYF2, SYNE1, TCEAL2, TFCP2L1, TGFA, TMT1A, TNS4, TRIM36, TRMT44, TRPM6, TSC22D1, UBE2C, ZIC3, ZZZ3

Column: oncotarget-08-85692-s004.xlsx-List_of_unique_biomarkers-Gene_Name
Caption: the number of characterized and uncharacterized genes for each tissue type is given in **Supplementary File 3**
Genes (85): ACSM2A, ADGRL2, ANKRD34C, ASB12, BRS3, CDH8, CDKN2B, CNOT4, COL13A1, CRISP1, CRYGB, CRYGD, DNAH6, DOCK1, DONSON, DSC3, DYSF, ELF4, ENAH, ENTPD1, EPB41L4B, EPHB3, EPS8L2, EXOSC1, EZH2, FAHD2B, FCGR3B, GHSR, GPATCH2L, GRIN2B, IL4, LATS1, LCOR, MATN2, MC2R, MCM4, MDM4, MRTFA, MRTFB, MYL2, MYT1L, NBPF1, NDUFA10, NPIPB8, PIGG, PIP4K2B, PKD2L2, PLA2G5, PLA2R1, PLAC1, PLCE1, PLEKHA1, PLEKHA6, PPARD, PTPN2, RAB7A, RBFOX1, RBMXL2, RNF187, SLC22A7, SLC24A1, SLC39A6, SLC44A1, SLC4A4, SLC5A12, SLC6A13, SLC6A2, SLC7A10, SLC7A11, SLC7A2, SLCO1B3, SLIT1, SPATA1, SPN, SPX, TAF10, THADA, TRIM58, TRPM3, TXNL1, TYR, WRNIP1, ZNF407, ZNF460, ZNF484
